Paper: PMC11276927
Gene lists read by software from the paper's tables and supplementary files (Rummagene). Names were converted to human gene symbols, whatever the organism studied; row order is not kept.

Column: mmc1.docx-1-Antibody
Genes (6): CD44 CD86 CD8A MRC1 PTPRC SELL
